Source: Rummagene, which extracts columns of genes from supplementary tables. Genes are given as human symbols even where the study used another organism, and not in the table's order.

Genes (155): SRRM1, DLGAP5, LSR, ABI2, NEMF, MKI67, HMGN3, GTF3C2, CEP170B, EXOSC9, RBM15B, AMFR, SP3, EIF3A, PODXL2, TRIM16, SYAP1, TAF7, CTNND1, SLC12A4, NCAPG, PRRC2C, CDC27, CD44, KNL1, MAP4, SLC20A2, BCL2L13, BOD1L1, NKTR, NUCKS1, IRS2, PTGES3, SHB, FOXC2, ITPRID2, LIG3, CANX, UBR5, CDK11A, AHNAK, ACIN1, EPB41L2, PBRM1, BCLAF1, ANAPC2, TOPBP1, CDCA8, ZW10, TMEM131L, TP53BP1, FHOD1, NAF1, HINFP, NSRP1, CDCA2, PPP1R13L, ALKBH5, PLPP3, SNRK, RB1, MTCL1, SPAG9, SON, SRSF1, ANLN, MBP, AP3B1, HNRNPUL2, MYH9, SRSF10, RBM17, SRRT, EEF2, CAMSAP2, KDM3B, TUT1, CIZ1, BUD13, NHS, ARID1A, LRPAP1, QTRT1, TMUB1, TACC2, EFR3A, RIF1, NT5C2, NCBP3, CTPS1, EPS15L1, ZC3H4, ARHGAP27, NIFK, CCDC6, LGALSL, EIF2B5, EMD, NHSL1, NUMBL, OSBPL8, ZC3H11A, CLPTM1, ARHGAP42, BMPR2, SRRM2, BUB1B, UBE2S, ZYX, CNOT12, PPP1R12A, STRN3, NDC80, ZEB1, USP14, ANKS1A, HCFC1, AHCTF1, NF1, CARHSP1, SLAIN2, POGZ, CASZ1, CTCF, RER1, ZC3H15, RMP64, RACGAP1, KMT2D, SLC9A1, CLCC1, CDC42EP1, NES, PLEKHA5, SLTM, SIRT1, TRANK1, GLCCI1, MARCKS, SCRIB, RBM27, SRSF7, TOP2A, PDCD6IP, CEP170, BIRC6, BRIX1, SCAF11, TRAPPC9, RAB3IL1, NET1, AP3D1, RBM33, MEPCE, SLC46A1
Column: 41467_2025_58185_MOESM3_ESM.xlsx-1_5_FC_rel_to_LIE1_DMSO-Gene_names

Genes (145): WEE1, SLTM, GTF2F1, BCLAF3, RBM10, RABEP2, BUB1, SLC12A4, TNRC18, DIDO1, NES, RIF1, LIMCH1, MYC, SRRM1, BCLAF1, GAS2L3, LRPAP1, NHS, CASZ1, TOP2A, MAP4, BLM, ZNF462, BMPR2, AHNAK, EML4, TBX3, CAMKK1, TAF7, SON, ITGB3BP, DBNL, NHSL1, BUD13, MAP4K2, SYNM, ZKSCAN5, FADD, PLK1, NDE1, GIGYF2, RBM15B, TANC1, AP3D1, SRSF7, LMO7, SRRM2, ANLN, SERBP1, NUP153, AHNAK2, SET, ZW10, YAP1, RANBP2, MKI67, PRAG1, SLC4A4, MICALL1, NUCKS1, SVIL, MBP, PLEKHG2, HIVEP1, PPP1R14C, HP1BP3, ARHGEF2, TRANK1, RAB11FIP5, TMEM201, AKAP11, CARHSP1, ZEB1, RNF213, MAP3K8, RACGAP1, BOD1L1, ELF2, RAD9A, SNRK, IFT43, MDC1, TELO2, BCL2L13, CEP170B, TRAPPC9, RAD18, DENND1A, GLI3, MTCL1, NDC80, NT5C2, TRIM56, IRS2, CBARP, BUB1B, SCAF11, SRRT, NF1, XRCC1, CENPE, EI24, NAV2, SCRIB, POGZ, NUMBL, FOXC2, ARHGEF18, KMT2A, HNRNPM, USP37, ZC3H4, TJAP1, CDC42EP1, SIRT1, PPP1R13L, ABI2, DYNC1LI2, USP14, CNOT12, BCORL1, KIF4A, MTFR2, CAV1, LSR, LRRFIP2, ARHGEF12, KNL1, MIS18BP1, DBF4, SHB, AKAP12, TAF12, AFF4, UBR5, SYMPK, WDR47, RB1, EML1, MYCBP2, HMGXB4, KLF3, ZYX, PABIR2
Column: 41467_2025_58185_MOESM3_ESM.xlsx-1_5_rel_to_HFRT-DMSO-Gene_names

Genes (121): BLOC1S3, CDC20, TCF12, RADX, EIF3M, ZNF689, BIN1, KMT2B, SPEN, USP6NL, PPME1, BOD1L1, ARNT, PUM1, NELFB, TBCCD1, PEX16, ZZEF1, ERBIN, U2SURP, SYDE1, SYMPK, SQSTM1, TCF25, MRE11, ARHGAP17, RACGAP1, GPN1, CNOT12, ITPRID2, MIDN, CEP170B, DAB2IP, BUB1, SPHK2, NUP88, BCLAF3, KMT2A, TPRN, ICE1, TOR1AIP2, DUS2, RAI14, SRRM2, CDCA8, CDCA2, NSD2, KNL1, ECT2, SLX4, PCM1, ARHGEF26, ZBTB40, SHARPIN, PRRC2A, DCLRE1A, KIF4A, CEP350, ASPM, ERF, BRSK2, EGR1, DHX8, PHF10, LYSMD2, GLIS2, TOB1, EVA1B, SFN, LSR, FNIP1, FMNL2, EIF5B, MCL1, TACC1, AKAP12, INO80B, PALMD, BRF1, UBA6, NHS, HMGN1, NUP153, ITSN1, HNRNPL, FAM174C, SNX27, USP47, FBRSL1, MDC1, EXPH5, ORC1, AURKB, BUB1B, TP53BP1, KANK2, YAP1, MTCL1, SRRT, ZC3H3, PPP1R13L, SATB2, SYNRG, SWT1, RUSC2, NAP1L5, CNNM4, WNK1, PLEKHG3, PA2G4, IRS2, TTN, LMO7, CAPRIN1, ACIN1, ZFC3H1, PLEKHA5, TRIM56, LRCH3, SNIP1, CNOT6
Column: 41467_2025_58185_MOESM4_ESM.xlsx-1_5_FC_rel_to_LIE9-DMSO-Gene_names

Genes (121): RBM15, AKAP12, BIN1, NES, CDC20, STK26, EXPH5, MCL1, SNX27, USP6NL, STK10, ZFC3H1, TNS2, FLYWCH1, SCAMP2, TOR1AIP2, ITPRID2, ICE1, NADK, ANKHD1, CEP170B, PLEKHG3, SPEN, CDK17, IBTK, SYMPK, BRF1, EGR1, ERBIN, TCF25, AHCTF1, MTCL1, KANK2, ASPM, ZBTB40, PSAT1, SH3RF1, TMCO1, BOD1L1, ANO1, EIF4G1, KIF4A, YAP1, PHLDB1, ARL6IP6, NUP153, SRRM1, ACIN1, LMO7, UNG, BUB1B, CDC42EP1, ARNT, EML4, SFN, KMT2B, MBLAC1, SHARPIN, TOB1, LSR, MFAP1, NHS, EXOSC10, SYNE1, DAB2IP, TMCO4, CDCA8, SRRT, TAF4, CNNM4, PUM1, KMT2A, DCLRE1A, TACC1, ITSN1, PALM2AKAP2, PEX16, CLIP2, NPM1, MCM9, MIDEAS, PPME1, ARFIP2, TLN2, BUB1, FANCA, RBM15B, KNL1, ZC3H3, USP47, ZC3H14, PLEKHA5, NUP88, FAM13B, ZCWPW1, ARHGEF2, TRIM56, MAP1B, THOC5, ARHGEF16, AHNAK, PPP1CA, HIRIP3, RBM33, RACGAP1, NAP1L5, ETV6, ZZEF1, ERF, BRPF1, BASP1, CDCA2, CNOT12, PCM1, HMGN1, IRS2, PPP1R13L, HNRNPL, FBRSL1, NUDCD3, MICAL3
Column: 41467_2025_58185_MOESM4_ESM.xlsx-1_5_FC_rel_to_AAAA-DMSO-Gene_names

Genes (376): U2SURP, NHS, LIG3, PTGES3, ANLN, PSAT1, SIRT1, SNRK, CNOT12, NF1, CEP170, SLX4, NT5C2, EIF5B, HCFC1, PODXL2, HMGXB4, RAD9A, ACIN1, EEF2, NUMBL, TMUB1, PABIR2, DCLRE1A, GTF3C2, ARID1A, HIVEP1, NHSL1, TTN, DLGAP5, SYNM, ELF2, CENPE, ZC3H4, ETV6, AMFR, ANO1, RBM15B, ARHGAP17, PPP1R14C, RACGAP1, SCAMP2, NDE1, ARL6IP6, RBM17, EXOSC10, NAV2, UNG, AKAP12, GPN1, RADX, TELO2, RAB3IL1, EPS15L1, ZC3H3, YAP1, HP1BP3, TOP2A, PLK1, SLC12A4, SATB2, SVIL, SRRM2, RAB11FIP5, FANCA, RB1, AHNAK2, LSR, PHLDB1, EIF4G1, SPEN, EGR1, PLEKHG3, GLI3, PPP1R13L, NET1, CAMKK1, MYH9, RABEP2, SYNRG, TMEM131L, EIF2B5, KMT2A, BRIX1, EIF3M, NUCKS1, CDK17, HIRIP3, XRCC1, TNRC18, EI24, SYDE1, FNIP1, SRSF7, PRRC2A, CDC20, KANK2, FHOD1, ZNF689, ALKBH5, MAP1B, MIDEAS, TUT1, SFN, ASPM, ZC3H14, ERF, MIS18BP1, SET, DENND1A, SYAP1, NSRP1, MDC1, BUD13, RBM33, ITPRID2, LRRFIP2, TOPBP1, TCF12, SCAF11, GAS2L3, CDC42EP1, DIDO1, MIDN, KLF3, TAF7, TBCCD1, ANKS1A, TAF4, FAM174C, EFR3A, HMGN3, NIFK, RER1, CDCA2, STRN3, MTFR2, PLEKHG2, HNRNPM, ANKHD1, ICE1, SLC9A1, ZW10, TOB1, HMGN1, SHARPIN, PLPP3, AURKB, LRPAP1, EIF3A, NAF1, PBRM1, ZFC3H1, EXPH5, TJAP1, TRIM16, ZNF462, TRAPPC9, FADD, CTNND1, INO80B, CTPS1, CBARP, SLTM, BMPR2, SLC4A4, CAMSAP2, WDR47, SYNE1, CLPTM1, DUS2, TMCO4, SLC46A1, FOXC2, SRSF10, NES, PPP1CA, UBR5, SPAG9, CASZ1, EMD, ABI2, NPM1, NCBP3, SNIP1, CANX, TNS2, BOD1L1, NCAPG, KIF4A, NUDCD3, SCRIB, SRSF1, CDCA8, NKTR, RIF1, BASP1, ERBIN, FMNL2, PPME1, MICALL1, RNF213, BIRC6, ANAPC2, MAP3K8, MAP4, EXOSC9, SLC20A2, TRANK1, ZKSCAN5, NADK, PCM1, SPHK2, SRRM1, STK26, ARHGEF12, AHNAK, USP6NL, ARHGEF16, PALM2AKAP2, MAP4K2, CDC27, FAM13B, SLAIN2, SWT1, ARHGEF26, TRIM56, USP37, ZZEF1, ECT2, ZC3H11A, EVA1B, AKAP11, IBTK, LMO7, LYSMD2, BLM, STK10, ARHGAP27, CAPRIN1, TACC1, ORC1, MFAP1, MARCKS, BCORL1, IRS2, CD44, LIMCH1, PA2G4, CTCF, GLCCI1, MKI67, MBP, GIGYF2, BUB1, SHB, PEX16, NUP88, ZYX, CEP170B, SQSTM1, BRPF1, SRRT, RUSC2, RAI14, BCLAF1, TLN2, ITSN1, KMT2B, MTCL1, PLEKHA5, SH3RF1, PRRC2C, ITGB3BP, ZC3H15, QTRT1, TANC1, KNL1, FLYWCH1, FBRSL1, CCDC6, KDM3B, PHF10, DBNL, BIN1, DBF4, POGZ, RBM15, MBLAC1, MRE11, TOR1AIP2, BRF1, TCF25, HNRNPL, MYC, GTF2F1, DHX8, NDC80, RMP64, CNOT6, USP47, ARHGEF18, WNK1, EML4, TBX3, PUM1, RBM27, AHCTF1, ARFIP2, ZBTB40, LGALSL, RAD18, CLCC1, CDK11A, SNX27, SERBP1, ARHGEF2, PDCD6IP, RBM10, TMEM201, ZCWPW1, ARNT, AFF4, IFT43, CAV1, MCM9, AP3B1, EPB41L2, ARHGAP42, CIZ1, TMCO1, RANBP2, WEE1, TPRN, PALMD, CLIP2, DYNC1LI2, BLOC1S3, UBA6, CEP350, CNNM4, NUP153, MEPCE, SP3, ZEB1, NEMF, NAP1L5, SON, BUB1B, BRSK2, BCLAF3, HINFP, PRAG1, USP14, MICAL3, NELFB, CARHSP1, AP3D1, MYCBP2, HNRNPUL2, LRCH3, BCL2L13, NSD2, SYMPK, EML1, PPP1R12A, GLIS2, TP53BP1, UBE2S, TAF12, KMT2D, OSBPL8, TACC2, THOC5, DAB2IP, MCL1
Column: 41467_2025_58185_MOESM5_ESM.xlsx-Changing_psites-Gene_names

Paper: PMC11954910
